Source: Rummagene, which extracts columns of genes from supplementary tables. Genes are given as human symbols even where the study used another organism, and not in the table's order.

Genes (64): TNFSF11 MMP10 CCL11 CX3CL1 IL10RB TNFSF14 CDCP1 FGF23 CCL20 IL10 AXIN1 CASP8 CD6 TNFSF10 IL7 CD244 DNER CSF1 CXCL1 SLAMF1 SIRT2 SULT1A1 IL5 KITLG FGF21 CXCL10 CCL4 CD274 OSM CCL28 TNFRSF11B MMP1 ADA IL12B FGF19 FGF5 HGF LTA VEGFA LIFR IL17C CST5 ARTN IL6 CXCL9 CCL7 CCL19 CXCL6 CXCL5 IL17A CD40 IL10RA GDNF TNFRSF9 TNFSF12 CCL2 CCL3 CCL23 NTF3 CCL25 CXCL11 S100A12 CD5 IL18
Column: izz322_suppl_supplementary_table.docx-0-Abbreviation
Caption: 13 had a missing data frequency of >40% and were excluded from further analyses (**Supplementary Table 1**)  Click here for additional data file

Paper: PMC7216771
